Paper: PMC9465459
Gene lists read by software from the paper's tables and supplementary files (Rummagene). Names were converted to human gene symbols, whatever the organism studied; row order is not kept.

Column: Data_Sheet_1.docx-0-Cytokines
Caption: IL-10, IL-17A, VEGF and MCP-1 (MCAF) were not significantly different between the two groups (**Supplementary Table S1**)  Click here for additional data file
Genes (6): IL5 CCL2 IL10 IL17A VEGFA IL4

Column: fnmol-15-955799.nxml--Serum_cytokines
Caption: the lower limit of detection, we included only eight other cytokines for statistical analysis (**Table 2**)  Treadmill exercise regulate the levels of serum cytokines in METH acute withdrawal miceTNF-αIFN-γIL-2IL-4IL-5IL-10CXCL1IL-12p70
Genes (5): IL4 CXCL1 IL10 IL2 IL5
